Gene lists read by software from the paper's tables and supplementary files (Rummagene). Names were converted to human gene symbols, whatever the organism studied; row order is not kept.

Genes (709): ABCB6, ABCB7, ABCC1, ABCC2, ABCD3, ABCE1, ABCG2, ACACA, ACKR1, ACO1, ACO2, ACP5, ACSL6, ADD1, ADD2, ADI1, ADIPOR1, AGMO, AGPAT4, AHSP, AIFM3, AKT1S1, ALAD, ALAS1, ALAS2, ALB, ALDH1L1, ALDH6A1, ALKBH1, ALKBH2, ALKBH3, ALKBH8, ALOX12, ALOX12B, ALOX15, ALOX15B, ALOX5, ALOXE3, AMBP, ANK1, AOX1, APC, APOA1, APOB, APOL1, AQP3, ARHGAP1, ARHGEF12, ARL2BP, ASIC3, ASNS, ATF2, ATF3, ATF4, ATF5, ATG10, ATG101, ATG12, ATG13, ATG14, ATG16L1, ATG2A, ATG3, ATG4A, ATG5, ATG7, ATP13A2, ATP5IF1, ATP6AP1, ATP6V0A1, ATP6V0A2, ATP6V0A4, ATP6V0B, ATP6V0C, ATP6V0D1, ATP6V0D2, ATP6V0E1, ATP6V0E2, ATP6V1A, ATP6V1B1, ATP6V1B2, ATP6V1C1, ATP6V1C2, ATP6V1D, ATP6V1E1, ATP6V1E2, ATP6V1F, ATP6V1G1, ATP6V1G2, ATP6V1G3, ATP6V1H, ATP7A, ATRX, B2M, BACH1, BBOX1, BCAM, BCL2, BCS1L, BDH2, BECN1, BLVRA, BLVRB, BMAL1, BMP2, BMP2K, BMP6, BNIP3L, BOLA2, BOLA2B, BPGM, BRIP1, BSG, BTBD9, BTG2, BTRC, C19orf12, C1QA, C3, CA1, CA2, CALR, CAND1, CARD9, CARM1, CASP10, CAST, CAT, CCDC28A, CCNB1, CCND1, CCND3, CD163, CD55, CDC27, CDK5RAP1, CDKAL1, CDO1, CDR2, CEBPB, CEBPG, CFAP276, CH25H, CHAC1, CHD9, CIAO1, CIAO2A, CIAO2B, CIAO3, CIAPIN1, CIRSR, CISD1, CISD2, CISD3, CLCN3, CLCNKB, CLEC1B, CLIC2, CLOCK, CLPX, CLTC, COASY, COL7A1, COX10, COX15, CP, CPOX, CREB1, CREBBP, CRTC1, CRTC2, CRTC3, CTNS, CTSB, CTSE, CUL1, CYB5R1, CYB5R2, CYB5R3, CYB5R4, CYB5R5, CYBRD1, CYC1, CYGB, CYP11A1, CYP11B1, CYP11B2, CYP17A1, CYP19A1, CYP1A1, CYP1A2, CYP1B1, CYP20A1, CYP21A2, CYP24A1, CYP26A1, CYP26B1, CYP26C1, CYP27A1, CYP27B1, CYP27C1, CYP2A13, CYP2A6, CYP2A7, CYP2B6, CYP2C18, CYP2C19, CYP2C8, CYP2C9, CYP2D6, CYP2D7, CYP2E1, CYP2F1, CYP2J2, CYP2R1, CYP2S1, CYP2U1, CYP2W1, CYP39A1, CYP3A4, CYP3A43, CYP3A5, CYP3A7, CYP46A1, CYP4A11, CYP4A22, CYP4B1, CYP4F11, CYP4F12, CYP4F2, CYP4F22, CYP4F3, CYP4F8, CYP4V2, CYP4X1, CYP4Z1, CYP51A1, CYP7A1, CYP7B1, CYP8B1, DAAM1, DAXX, DCAF10, DCAF11, DCAF17, DCT, DCUN1D1, DDIT3, DDT, DDX11, DEPTOR, DLAT, DMTN, DNA2, DNAJC24, DNM2, DOHH, DPYD, DRD2, E2F2, EGLN1, EGLN2, EGLN3, EIF2AK1, EIF2S1, EIF2S2, EIF2S3, ELL2, ELP3, ENDOD1, EP300, EPAS1, EPB41, EPB42, EPO, EPOR, ERCC2, ERFE, ERMAP, ETFDH, ETHE1, EXO5, EZH1, FA2H, FABP1, FAS, FASLG, FAXDC2, FBXL5, FBXO34, FBXO7, FBXO9, FDX1, FDX2, FECH, FGF23, FLVCR1, FLVCR2, FN3K, FOXJ2, FOXO3, FOXP1, FOXP3, FTCD, FTH1, FTHL17, FTL, FTMT, FTO, FXN, G6PD, GALNT2, GAPVD1, GATA1, GCLC, GCLM, GDE1, GDF2, GLRX2, GLRX3, GLRX5, GMPS, GRB10, GSTA1, GTPBP2, GYPA, GYPB, GYPC, GYPE, H1-0, H4C3, HAAO, HAGH, HAMP, HBA1, HBA2, HBB, HBD, HBE1, HBG1, HBG2, HBM, HBQ1, HBZ, HDAC3, HDGF, HEBP1, HELZ2, HEMK2, HEPH, HEPHL1, HFE, HIF1A, HIF1AN, HJV, HMBS, HMOX1, HMOX2, HP, HPR, HPX, HRG, HSCB, HSD11B1, HSD17B1, HSD17B4, HSD17B7, HSPA9, HTATIP2, HTRA2, HYAL2, IBA57, ICAM4, IFNG, IGSF3, INHA, INHBA, IREB2, ISCA1, ISCA2, ISCU, JCHAIN, JMJD6, KAT2B, KCNE1, KCNQ1, KDM3A, KDM7A, KEL, KHNYN, KIF23, KLF1, KLF3, KLF4, LAMP2, LCN2, LDB1, LIAS, LMO2, LMTK2, LPIN2, LRP1, LRP10, LTF, LY96, LYRM4, MAFK, MAP1LC3A, MAP2K3, MARCHF2, MARCHF8, MARK3, MBOAT2, MCOLN1, MECP2, MED1, MEF2C, MEF2D, MELTF, MFHAS1, MGST3, MINPP1, MIOX, MKRN1, MLST8, MMGT1, MMP1, MMS19, MOCOS, MOCS1, MOSPD1, MPP1, MSMO1, MT-CO1, MT-CYB, MT-ND1, MT2A, MTOR, MTRR, MUTYH, MXI1, MYC, MYL4, NARF, NCOA1, NCOA2, NCOA4, NCOA6, NCOR1, NDFIP1, NDOR1, NDUFA1, NDUFA13, NDUFA2, NDUFA6, NDUFA9, NDUFAB1, NDUFB6, NDUFS1, NDUFS2, NDUFS3, NDUFS4, NDUFS7, NDUFS8, NDUFV1, NDUFV2, NECTIN1, NEDD8, NEK7, NEO1, NFE2, NFE2L1, NFE2L2, NFS1, NFU1, NNT, NOX5, NPAS2, NQO1, NR1D1, NR3C1, NRIP1, NTHL1, NUBP1, NUBP2, NUBPL, NUDT4, OGFOD1, OGFOD2, OGFOD3, OPTN, OSBP2, P3H1, P3H2, P3H3, P4HA1, P4HA2, P4HA3, P4HTM, PAH, PANK2, PC, PDX1, PDZK1IP1, PGLS, PGRMC1, PGRMC2, PHF2, PHF8, PHYH, PICALM, PIGA, PIGQ, PIK3C3, PIK3R4, PKLR, PLA2G4A, PLA2G6, PLOD1, PLOD2, PLOD3, POLA1, POLD1, POLE, POR, PPARA, PPARGC1A, PPAT, PPEF1, PPEF2, PPOX, PPP1R15A, PPP2R5B, PRDX2, PRIM2, PRKAA1, PRMT1, PSMD9, PTGIS, RAB11B, RAD23A, RAI1, RANBP10, RAP1GAP, RB1CC1, RBM38, RBM5, RCL1, REP15, REV3L, RFESD, RHAG, RHCE, RHD, RHEB, RIOK3, RIOX1, RNF123, RNF19A, RORA, RPS27A, RPTOR, RSAD1, RSAD2, RTEL1, RXRA, SC5D, SCARA5, SCD, SCD5, SCP2, SDCBP, SDHB, SEC14L1, SELENBP1, SIDT2, SIRT1, SKIC2, SKIC3, SKP1, SLC10A3, SLC11A1, SLC11A2, SLC12A3, SLC22A17, SLC22A4, SLC25A28, SLC25A37, SLC25A38, SLC25A39, SLC2A1, SLC30A1, SLC30A10, SLC39A14, SLC39A8, SLC40A1, SLC46A1, SLC48A1, SLC4A1, SLC66A2, SLC6A3, SLC6A8, SLC6A9, SLC7A11, SLCO1B1, SLCO1B3, SLCO2B1, SMAD4, SMARCD3, SMOX, SNCA, SOD1, SPTA1, SPTB, SPTLC1, SRD5A2, SRI, SRRD, STEAP1, STEAP2, STEAP3, STEAP4, STK11, SULT1E1, SYNJ1, TAL1, TBCE, TBL1X, TBL1XR1, TBXAS1, TCEA1, TCIRG1, TENT5C, TET1, TET2, TF, TFAP2A, TFDP2, TFF1, TFR2, TFRC, TGS1, TH, TLR4, TMCC2, TMEM14C, TMEM9B, TMLHE, TMPRSS6, TNRC6B, TNS1, TOP1, TPH1, TPH2, TRAK2, TRIB3, TRIM10, TRIM58, TRNT1, TSC1, TSC2, TSPAN5, TSPO, TSPO2, TTC7A, TTYH1, TYR, TYRP1, TYW1, TYW1B, TYW5, UBA52, UBAC1, UBB, UBC, UCP2, UGT1A1, UGT1A4, UGT2B10, UGT2B15, UGT2B4, UGT2B7, ULK1, UQCC3, UQCR10, UQCRB, UQCRC1, UQCRC2, UQCRFS1, UQCRH, UQCRHL, UQCRQ, UROD, UROS, USP15, USP46, VEZF1, VMA12, VMA22, VPS13A, WAS, WDR45, WIPI1, WIPI2, XDH, XK, XPO1, XPO7, YPEL5
Column: Table2.CSV--Gene
Caption: Click here for additional data file

Genes (115): ASCL1, ATF3, ATF6, BACH1, BANP, BNC1, BORCS8-MEF2B, BPTF, CEBPA, CEBPB, DBP, DDIT3, DLX2, DLX3, E2F6, EBF1, EGR1, ELF1, ELF2, ELK1, ESR2, ETV5, FEZF1, FIGLA, FOSL1, FOXD1, GCM2, GFI1, GRHL2, GTF2A2, GTF2IRD1, HOXA13, HOXC6, IRF2, IRF4, IRF8, ISL1, KDM4A, LSM6, MAFK, MKX, MSGN1, MXI1, MYNN, NANOG, NELFE, NEUROD1, NFE2, NFIA, NKX2-5, NR3C1, OSR1, PAX1, PAX4, POU2F3, PPARGC1A, PRDM9, RBBP5, RORC, RREB1, RUNX1, RUNX2, RXRA, SALL3, SIN3A, SIX5, SMAD3, SMARCA5, SNAI2, SOX9, SPDEF, STAT2, TEAD1, TFCP2, TFCP2L1, THRA, THRB, TP73, TSN, VDR, YBX1, YWHAZ, ZBTB33, ZBTB35, ZIC2, ZKSCAN3, ZNF133, ZNF135, ZNF143, ZNF207, ZNF267, ZNF326, ZNF331, ZNF404, ZNF419, ZNF429, ZNF441, ZNF480, ZNF484, ZNF541, ZNF570, ZNF580, ZNF628, ZNF652, ZNF684, ZNF77, ZNF784, ZNF786, ZNF829, ZNF845, ZNF90, ZNF99, ZSCAN16, ZSCAN22, ZSCAN4
Column: Table4.XLSX-Sheet_1-TF
Caption: Click here for additional data file

Genes (5): ALOX15, C3, CA2, SLC39A8, SLC40A1
Column: Table4.XLSX-Sheet_1-Target
Caption: Click here for additional data file

Genes (326): ABCG2, ACY1, ADGRV1, ADIRF, AGR3, AK1, AKAP12, AKAP14, AKR1C3, APOBEC3A, APOBEC4, APOC1, APOE, ARHGEF38, ARMC3, B3GALT5, B3GNT3, B4GALNT3, B9D1, BACE2, BAIAP2L1, BBS9, BCL2A1, BEST4, BEX5, BFSP2, BHLHE41, BIRC5, BPIFA1, BTC, C10orf67, C11orf97, C1QA, C1QB, C1QC, C1orf116, C6orf118, CADPS2, CAPS, CAPSL, CCDC148, CCDC160, CCDC181, CCL17, CCL18, CCL2, CCL20, CCL28, CCL3, CCL4, CCL5, CCNF, CD3D, CD40LG, CDC20, CDHR3, CDK1, CDKN3, CEBPB, CENPF, CFAP144, CFAP221, CFAP263, CFAP276, CFAP43, CFAP46, CFAP90, CHAF1B, CHI3L1, CHST9, CIBAR2, CIMAP3, CIMIP1, CIT, CLU, COXFA4L3, CPA3, CST1, CST3, CTSD, CTSL, CTXN1, CXADR, CXCL1, CXCL10, CXCL11, CXCL12, CXCL17, CXCL2, CXCL3, CXCL5, CXCL8, CXCL9, CYP2C18, CYP2J2, CYP4F11, DAW1, DKK1, DLGAP5, DMKN, DNAH2, DNAH3, DNAH5, DNALI1, DNASE1L3, DOCK9, DPF3, DUSP1, E2F8, EHHADH, ENKUR, EPHB1, EPPIN, ERBB2, ERBB4, EREG, ERICH2, ERICH3, ERICH5, ESCO2, ESRRG, ETV5, FABP3, FABP5, FABP6, FBXO36, FCER1A, FCGBP, FCN1, FER1L6, FGF20, FHL2, FOLR2, FOS, FOXJ1, FOXP2, FRAS1, FTL, G0S2, GADD45B, GALNT5, GCHFR, GPNMB, GPR183, GSDMA, GSTA1, GSTA2, GSTA3, H1-1, H3C7, H4C4, HLA-DPA1, HLA-DPB1, HLA-DQA1, HLA-DQA2, HLA-DQB1, HLA-DRB1, HLA-DRB5, HLF, HNF4G, HPGDS, HS3ST2, IER3, IFI27, IFIT1, IFIT2, IFIT3, IGF1, IGSF21, IGSF22, IGSF9, IL1A, IL1B, IL1RN, IL32, IL6, IL7R, INHBA, INKA1, IQUB, IRX3, IRX5, ITGA2, JUNB, KCNK5, KCNMA1, KLK10, KLRB1, KRT18, LCK, LDLRAD1, LGALS9B, LRRC1, LRRC39, LRRC43, LRRIQ1, LY6D, LYNX1, LYPD5, LYZ, MAP3K19, MAP6, MATCAP2, MEIS2, MELK, METTL27, MIA, MID1, MMP28, MND1, MNS1, MRAP2, MS4A1, MT1E, MT1G, MT1H, MT1X, MT2A, MUC5B, MYBL2, MYCT1, MYO1B, NAMPT, NEK2, NFIB, NFKBIA, NHLRC4, NOXO1, NPHP1, NR3C2, NUPR1, NWD1, ODAD2, OLFML3, OSCP1, PAK6, PARD3, PASK, PCDH20, PCDH7, PCLAF, PIH1D2, PKD2L1, PKP3, PLAUR, PLSCR4, PPIC, PPP1R42, PPP2R2B, PROM1, PRSS23, PRSS8, PTGS2, PTPRZ1, PTX3, PVALB, RAD51, RAD51AP1, REL, RGS1, RGS7BP, RIBC1, RNASE1, ROPN1L, RRM2, RSPH1, S100A8, S100A9, S100B, SAA1, SDR16C5, SDS, SELENOP, SERPINB2, SERPINB3, SERPINB4, SFN, SH2D1A, SH2D1B, SIX2, SLC10A5, SLC12A5, SLC40A1, SMARCA1, SMKR1, SNTN, SOD2, SPAG17, SPAG6, SPC25, SPIC, SPMIP6, SPRR2A, SPRR2F, SRGN, STMN1, STMND1, SYT1, SYT17, TEX26, TFF3, THBS1, THNSL1, TIGIT, TIMP1, TIMP3, TMC5, TMEM190, TMEM61, TMPRSS11D, TMPRSS3, TNFAIP3, TNIP3, TNNC1, TOM1L1, TOP2A, TPX2, TSPAN8, TYMS, UBE2C, VCAN, VIM, WFDC2, XCL1, ZFP36, ZNF750
Column: Table6.XLSX-Sheet_1-gene_short_name
Caption: Click here for additional data file

Genes (292): ADA2, AIF1, ALDH1A1, ALDH2, ALDOA, ALKBH7, ALOX5AP, ANXA2, APOC1, APOE, APRT, ARHGDIB, ARL6IP5, ATOX1, ATP5MC2, ATP6AP2, ATP6V1F, AXL, BBLN, BCAP31, BRI3, BTF3, BTG1, C1QA, C1QB, C1QC, CALHM6, CALM1, CALM2, CANX, CAPG, CAPZA2, CD163, CD48, CD53, CD74, CD86, CDV3, CKLF, CLEC10A, CLEC4A, CLEC7A, CMTM6, COMMD6, CORO1A, COTL1, COX6C, COX7A2, CPVL, CSF1R, CST3, CSTB, CTSB, CTSC, CTSD, CTSH, CTSL, CTSS, CYBA, CYBB, DAB2, DBI, DDOST, DYNLL1, EEF1B2, EEF2, EIF3E, EIF3F, EIF3H, EIF3L, ELOB, EMP3, ERP29, EVI2B, FABP5, FCER1A, FCGR2B, FCGRT, FGL2, FPR3, FTH1, FTL, FXYD5, GLIPR1, GLUL, GNB4, GPNMB, GPX1, GPX4, GRN, GSN, GSTO1, GTF3C6, GUK1, GYPC, H3-3B, HCK, HCST, HERPUD1, HLA-A, HLA-B, HLA-C, HLA-DMA, HLA-DMB, HLA-DOA, HLA-DPA1, HLA-DPB1, HLA-DQA1, HLA-DQA2, HLA-DQB1, HLA-DQB2, HLA-DRA, HLA-DRB1, HLA-DRB5, HMGN1, HMOX1, HNRNPA1, HNRNPM, HSP90AA1, HSP90AB1, HSP90B1, HSPA5, IFI27, IFITM3, IFNGR1, ITGB2, ITM2B, ITM2C, JAML, JPT1, LAPTM4A, LAPTM5, LCP1, LGALS1, LGALS2, LGALS3, LGMN, LMAN2, LMO4, LSP1, LST1, LYZ, MACROH2A1, MAFB, MARCKS, MGST2, MGST3, MNDA, MPEG1, MPP1, MS4A6A, MS4A7, MSR1, MT2A, MTDH, NACA, NAGK, NAP1L1, NDRG2, NDUFB4, NDUFC1, NDUFV2, NINJ1, NOP10, NOP53, NPC2, NPL, NUDT3, NUPR1, OAZ1, P2RY13, PAK1, PDIA3, PDIA6, PDXK, PKIB, PLA2G7, PLAC8, PLD3, PLD4, PLSCR1, POLR2G, POMP, PPA1, PPIB, PPT1, PRDX1, PTPRC, PTRHD1, RAB8A, RACK1, RB1, RNASE1, RNASE6, RNASET2, RPL10, RPL10A, RPL11, RPL14, RPL17, RPL18, RPL18A, RPL22, RPL23, RPL23A, RPL24, RPL26, RPL27, RPL27A, RPL29, RPL3, RPL30, RPL31, RPL32, RPL34, RPL35A, RPL36A, RPL37, RPL39, RPL4, RPL5, RPL6, RPL7, RPL7A, RPL9, RPN2, RPS13, RPS14, RPS15A, RPS18, RPS21, RPS23, RPS24, RPS27L, RPS29, RPS3, RPS3A, RPS4X, RPS5, RPS7, RPS8, RPSA, RTN4, RTRAF, RWDD1, S100A10, S100A11, S100A8, S100A9, SAMSN1, SARAF, SAT1, SDCBP, SDF2L1, SDS, SEC11A, SELENOF, SELENOP, SELENOW, SERP1, SERPINB1, SH3BGRL3, SLC25A6, SLC40A1, SMS, SOD2, SPCS3, SPINT2, SQSTM1, SRGN, SRP14, SSR2, SSR4, SYNGR2, TGOLN2, TIMP1, TKT, TMED10, TMEM14C, TMEM176B, TPM4, TREM2, TSPO, TXN, TXNIP, UBC, UQCRQ, VAMP5, VASP, VEGFB, YBX1, YWHAZ
Column: Table5.XLSX-Sheet_1-Unnamed_0; Table5.XLSX-Sheet_1-gene
Caption: Click here for additional data file

Paper: PMC10133523
